Source: Rummagene, which extracts columns of genes from supplementary tables. Genes are given as human symbols even where the study used another organism, and not in the table's order.

Genes (20): PVR, ARHGDIA, PDGFRA, MAP4, LDHA, RASD1, SLC7A5, THY1, SORBS2, MAP2K1, PDGFRB, SOX4, SNCA, MYC, KLHL24, LRRC8A, CCND1, KLF6, OMD, SEC61A1
Column: Table_4.DOCX-0-mRNA
Caption: DEMs and 20 overlapped mRNAs (Figure 3A), identified 225 notably negatively regulated miRNA-mRNA pairs (**Supplementary Table 4**)  Negatively regulated miRNA-mRNA pairs of 24 DEMs and 20 overlapped mRNAs  Click here for additional data file

Paper: PMC8200816
